Paper: PMC7892974 (part 3 of 3)
Gene lists read by software from the paper's tables and supplementary files (Rummagene). Names were converted to human gene symbols, whatever the organism studied; row order is not kept.

Column: Table_2.XLSX-L-AF-2-Unnamed_12
Caption: L-AF and 6,966 recurrent m6A peaks among 6,654 coding transcripts in F-AF (Table 2; **Supplementary Data 1**)  Click here for additional data file
Genes (919): ABHD17A ACACA ACOT13 ACTG1 ADAM17 ADAMDEC1 ADAR ADARB1 ADCY9 ADD1 ADD3 ADGRA2 ADGRB1 ADGRG2 ADGRG6 ADGRL2 ADGRL3 AFDN AGFG1 AGO4 AIDA AIF1L AKAP17A AKAP9 AKR1B1 AKR1B15 AKR1C1 ALDH1A3 ALG13 ALKBH1 ALYREF AMER1 AMT ANAPC16 ANG ANGPTL6 ANKRD7 ANKS6 ANO10 ANO8 ANXA5 AOPEP APOBEC4 APTX ARAP2 ARAP3 ARFGAP2 ARHGAP33 ARHGAP35 ARHGAP40 ARHGAP45 ARHGEF7 ARID3C ARL13B ARL4A ARMH3 ARPP19 ASAP1 ATAD3B ATF6B ATG3 ATG4A ATL1 ATP2A2 ATP6V1E1 ATXN2L ATXN7 AXIN2 AZIN1 B3GALNT1 B3GNT4 BACE1 BASP1 BBLN BEAN1 BEND7 BGN BHLHE40 BLOC1S4 BLOC1S5 BLTP3A BMPER BMS1 BPI BRD2 BRD4 BRPF1 BRSK1 BTG3 C15orf40 C19orf12 C1orf115 C1orf174 C1orf52 C21orf91 C2orf42 C3orf38 C5orf24 C6orf120 C9orf78 CAMSAP2 CAPN15 CAPRIN2 CARD11 CARF CASP6 CASP8 CATSPER4 CAV1 CAV2 CAVIN3 CBFA2T2 CC2D1A CCDC191 CCDC32 CCDC9B CCM2 CCNK CCNL1 CCNT2 CCSER1 CCSER2 CD247 CD276 CD69 CD8A CDH1 CDH13 CDH4 CDK12 CDK13 CDK14 CDK17 CDK18 CDK19 CEACAM1 CENPC CENPT CENPV CEP120 CEP162 CEP295 CEP85 CEP97 CES1 CFAP298 CFAP45 CFAP57 CGAS CHAMP1 CHKA CHN1 CHN2 CHRDL1 CHST15 CIB4 CISH CLDN3 CLIP1 CLMP CMKLR1 CMTM4 CMTM7 CMTR1 CNN2 CNN3 CNOT9 CNST CNTRL COL22A1 COPG1 COPS9 CORO1C CPQ CPTP CR1 CRCP CREB3L4 CRISP3 CSF2RB CSRNP1 CST8 CTSA CTTNBP2 CUL9 CWC25 CWC27 CXCL12 CYB5A CYB5B CYTIP CZIB DBNDD2 DCAF1 DCAF5 DCAF7 DCLK2 DCLRE1A DCLRE1B DDIT3 DDRGK1 DDX19B DDX50 DENND6B DGCR6 DHRS2 DIAPH1 DIPK2B DNAAF9 DNAJA3 DNAJC21 DNAJC27 DNAJC30 DNLZ DOHH DPH7 DROSHA DSTYK DUSP11 DVL2 DYNC1I2 DYNLL1 EBF1 ECE1 ECHDC1 ECI1 EDC3 EHBP1L1 EIF1 EIF1AX EIF3A EIF3D EIF3G EIF3H EIF3I EIF6 EMC2 EML3 ENKUR EPCAM EPHA5 EPN2 ERCC5 ERF ERGIC3 ERLIN2 ERN1 ERP44 ETFRF1 ETV6 EVC EVC2 EXD2 EXOC3 EXOC3L1 EXOC5 EXOC6 EXOC6B EXOG EXT2 EZR FAF2 FAHD2A FAM110D FAM120C FAM13A FAM151B FAM167B FAM174A FAM184A FAM53A FAR2 FASLG FBH1 FBLN2 FBN1 FEN1 FERMT2 FKBP1A FKTN FLNA FLNB FLNC FLOT2 FLT4 FN1 FOXJ3 FOXN2 FOXO1 FOXP4 FOXS1 FSCN1 FTH1 FZD6 GAA GABPB2 GADD45B GALNT15 GALNT16 GALNT18 GAR1 GASK1B GBP6 GCFC2 GDI1 GGT5 GIGYF2 GIPR GIT1 GJB1 GJC2 GK2 GLE1 GLI3 GLIPR2 GLS2 GLYR1 GOLM1 GORAB GPATCH11 GPATCH2 GPATCH3 GPC1 GPIHBP1 GPR137B GPR153 GPRC5A GPRIN3 GRK2 GRK3 GSK3A GSPT2 GYPC H1-2 H1-5 H2AC20 H3C15 HACD1 HAUS2 HCN2 HDAC7 HELZ2 HINFP HINT2 HK1 HK2 HMGXB3 HMGXB4 HNF1A HNRNPA2B1 HNRNPAB HNRNPLL HNRNPM HNRNPR HNRNPU HS3ST3B1 HS6ST2 HSP90AB1 HSPA1A HSPA9 HTT HYAL2 HYDIN HYKK ICE2 IDUA IFIH1 IFITM2 IFT27 IFT46 IGF2 IKBIP IKZF5 IL17RA IL2RB IL4R ILDR2 ILRUN INO80C IPO13 IPO4 IQGAP1 IRF2 IRF3 IRF8 ISCA2 ISM2 ITGB2 ITPKA ITPKC JADE1 JADE2 JADE3 JDP2 JMJD6 KANK3 KANK4 KAT2B KAT6A KAT6B KAT7 KAZN KCNK7 KDM1A KDM2A KDM3A KDM4A KDM4B KDM5B KDM6A KDSR KIAA0930 KIAA1328 KIFC2 KLC1 KLC2 KLF1 KLHL13 KLHL28 KLHL36 KLHL42 KMT2A KMT2C KMT2E KMT5A KRR1 LAMP3 LARGE1 LARP1B LARP4B LCA5L LCLAT1 LCP2 LCTL LGTN LLPH LMAN1L LMO2 LOC102724197 LONRF3 LPAR2 LPAR3 LPAR4 LRPAP1 LRR1 LRRC8A LRRC8D LRRN4 LTAP1 LY9 LYG1 MAGI1 MAGI3 MALT1 MAMLD1 MANBAL MAP3K20 MAP4K4 MAP7D1 MAPK4 MAPKAP1 MARF1 MATR3 MCRIP2 MCUB MEAF6 MECOM MED1 MED13 MED13L MED15 METTL16 METTL21A METTL3 MEX3B MFN1 MICOS10-NBL1 MICU1 MIEF1 MIEF2 MILR1 MINPP1 MIS18A MIS18BP1 MMGT1 MMP11 MMP16 MOBP MOCS1 MORC1 MORF4L2 MPRIP MRE11 MRM2 MRM3 MRPL17 MRPL57 MRS2 MSL3 MTFR1 MTG2 MTOR MUC16 MUL1 MVB12A MYH3 MYH7 MYRF NAA16 NAA30 NAA38 NABP1 NACC2 NAIF1 NALF2 NAPRT NAXD NCALD NCEH1 NCK1 NDUFAF2 NECTIN4 NEFM NELFE NEMF NGEF NIPAL3 NIPBL NKAPD1 NKAPL NOP14 NOP58 NPAS2 NPHP1 NPHP3 NPTN NR2C2 NRBP1 NRP1 NRP2 NSA2 NSRP1 NT5C1B-RDH14 NTN1 NTN4 NTNG2 NUCB2 NUDT16L1 NUGGC NUMA1 NXPE3 OCEL1 ONECUT1 ORAI3 OSR1 OVOL3 P3H1 P3H2 P3H3 PAIP2B PAK5 PALD1 PAPOLB PARK7 PBRM1 PCDH1 PCDH19 PCDHGA5 PCIF1 PCM1 PCNT PCNX1 PCSK5 PCSK7 PDE5A PDGFA PDIA6 PDLIM4 PDP1 PDS5B PEF1 PFN2 PGR PHAX PHLPP2 PI4KB PID1 PIEZO1 PIEZO2 PIK3R6 PIKFYVE PIP4K2A PIP4K2B PKN2 PKP4 PLA2G6 PLAC8 PLCD4 PLEKHA2 PLEKHO2 PLPP2 PLPP3 PLS3 PLXNA1 PLXNA2 PM20D2 PMEPA1 PMF1 PNPLA2 POMK POR PPARA PPFIBP1 PPIP5K1 PPIP5K2 PPP1R9B PPP2CA PPP4R3A PPP6R2 PRADC1 PRDX6 PREX2 PRMT1 PRPF40A PRPS1L1 PRR14L PRRC2B PSEN2 PSME3IP1 PTDSS2 PTGER4 PTPA PTTG2 PUM3 PURB PWWP2B PWWP3B PXYLP1 PYM1 QNG1 QSOX1 QSOX2 RAB1A RAB2A RAB5IF RAD9A RALGAPA1 RALGAPA2 RAPGEF5 RASSF9 RBFA RBFOX2 RBM10 RBM23 RBM33 RBMXL1 RBSN RC3H2 RCC1L REV1 RFC1 RFLNB RFX7 RGL4 RGS19 RHOG RIC1 RIPOR3 RNF113B RNF175 RNF19A RNF19B RNF217 RNF220 RNF5 ROMO1 RPL10 RPL13 RPL26 RPN1 RPN2 RPRD1A RPRD1B RPS10-NUDT3 RPS17 RPS19BP1 RRAS RREB1 RSPH1 RSPH9 RSPO1 RTN1 RTN4 RUBCN RWDD2A SAMD4A SARAF SARNP SASH3 SAXO2 SC5D SCAF4 SCAF8 SCAI SCAPER SDC2 SDC3 SDC4 SDCBP SDR16C5 SEC14L3 SEC22B SEC31A SEC62 SELE SELENOK SELENOM SELENON SEMA3C SEMA3D SEMA3E SEMA3F SEPTIN9 SERPINF2 SESN3 SETD1A SETX SF3B6 SH3GL1 SH3PXD2A SH3RF1 SH3RF3 SHC1 SHKBP1 SHROOM2 SIKE1 SIX5 SLC11A2 SLC12A8 SLC15A4 SLC17A5 SLC22A23 SLC27A4 SLC28A1 SLC2A1 SLC60A2 SLC6A4 SLC8B1 SLX4 SMAP2 SMARCA2 SMARCA4 SMC1A SMC6 SMG8 SNAP47 SNRNP200 SNRNP35 SNRNP48 SNTB1 SNW1 SNX33 SORT1 SOWAHA SOWAHC SPDL1 SPECC1L SPICE1 SPON1 SREBF2 SREK1IP1 SRSF1 SRSF4 SRSF7 SRXN1 SSTR2 ST20-MTHFS ST3GAL3 ST8SIA5 STAG3 STING1 STK11 STK26 STRADA STX16 STX7 STX8 SUGP2 SUPT20H SUSD6 SWAP70 SWT1 SYNC SYNE1 SYNGAP1 SYNM SYNRG TAB2 TADA3 TAGLN TALDO1 TANGO6 TAS1R1 TBC1D31 TBCA TC2N TCF3 TCF4 TDP2 TENT4A TET1 TGFB1I1 TGFBI TGS1 THAP6 THAP8 THBS2 THYN1 TIMM23 TIMM9 TIPE1 TJAP1 TLCD5 TLN1 TMC6 TMEM131 TMEM204 TMEM222 TMEM229B TMEM60 TMSB10 TMX2 TMX4 TNFRSF21 TNFSF10 TNKS TNS1 TOMM70 TOMT TOR1A TPRA1 TPRG1L TPRN TRANK1 TRAPPC12 TRAPPC6A TRAPPC9 TRIM27 TRIM44 TRMT10A TRNAU1AP TSHZ2 TSHZ3 TSLIG2 TSPAN18 TSPO2 TTC39B TTLL13 TUBB4B TWF2 UBA3 UBAC1 UBALD1 UBALD2 UBB UBN1 UBQLN4 UBR5 UBXN2A UBXN4 UNC93B1 UPF1 UPK3B UQCC1 UQCR11 UQCRHL USF3 USP22 USP6 USP9Y VAMP7 VCAN VEGFA VEGFD VPS45 VPS50 VSTM4 WAPL WDFY3 WDR62 WIPF1 WLS XPA XPO1 XPO7 XPOT YAP1 YBX3 ZBTB21 ZBTB48 ZBTB6 ZC3H11B ZC3H8 ZEB1 ZFR2 ZFY ZIK1 ZKSCAN7 ZMYM2 ZMYM3 ZMYM4 ZNF106 ZNF276 ZNF606 ZNF622 ZNF777 ZPR1 ZRANB2 ZYG11A

Column: Table_2.XLSX-L-AF-3-Unnamed_12
Caption: L-AF and 6,966 recurrent m6A peaks among 6,654 coding transcripts in F-AF (Table 2; **Supplementary Data 1**)  Click here for additional data file
Genes (961): AADACL2 ABHD17A ABHD17B ACACA ACBD6 ACKR3 ACTG1 ADAM17 ADAMDEC1 ADAR ADARB1 ADCY9 ADD1 ADD3 ADGRA2 ADGRB1 ADGRG2 ADGRL2 ADGRL3 AFAP1 AFDN AGFG1 AGO1 AGO4 AIDA AIF1L AIMP1 AKAP17A AKAP9 AKR1B1 AKR1B15 AKR1C1 ALDH1A3 ALKBH1 ALYREF AMER1 AMT ANAPC16 ANG ANGPTL6 ANKRD13A ANKRD7 ANKS6 ANO8 ANXA5 AOPEP APLF APOBEC4 APTX ARAP2 ARAP3 ARB2A ARFGEF3 ARHGAP33 ARHGAP35 ARHGAP45 ARHGEF7 ARID3C ARL4A ARMH3 ASAP1 ASPHD1 ATAD3B ATF6B ATG3 ATL1 ATP2A2 ATP6V1E1 ATXN2L ATXN7 AXIN2 AZIN1 B3GALNT1 B3GNT4 B9D1 BABAM2 BACE1 BASP1 BBLN BEAN1 BECN1 BEND7 BHLHE40 BLOC1S4 BLOC1S5 BLTP3A BMPER BMS1 BORCS5 BPI BRD2 BRD4 BRIX1 BRPF1 BRSK1 BTG3 C15orf40 C19orf12 C1orf115 C1orf174 C1orf21 C1orf52 C21orf91 C2orf42 C3orf38 C5orf15 C5orf24 C6orf89 C7orf25 CAMSAP2 CAPN15 CARD11 CARF CASP8 CATSPER4 CAV1 CAV2 CAVIN3 CBFA2T2 CBR3 CC2D1A CCDC191 CCDC32 CCDC88B CCDC9B CCM2 CCN2 CCNK CCSER1 CCSER2 CCT6A CD247 CD69 CD8A CDH1 CDH11 CDH13 CDH4 CDK12 CDK13 CDK14 CDK17 CDK18 CDK19 CEACAM1 CENPC CENPT CENPV CEP120 CEP162 CEP85 CEP97 CERS4 CERS5 CES1 CFAP100 CFAP45 CFHR2 CHAMP1 CHKA CHN1 CHN2 CHRDL1 CHST15 CIB4 CISH CLDN3 CLIP1 CLMP CMKLR1 CMTM4 CMTR1 CMTR2 CNN2 CNN3 CNOT9 CNST CNTRL COA3 COL22A1 COPG1 COPS9 CORO1C CPQ CPTP CR1 CRACR2A CRCP CREB3L4 CREG1 CSF2RB CSNK2A1 CSRNP1 CST8 CTR9 CTSA CTTNBP2 CUL9 CWC25 CWC27 CXCL12 CYB5A CYB5B CYB5R1 CYTIP DACH1 DBNDD2 DCAF1 DCAF10 DCAF5 DCAF7 DCLK2 DCLRE1B DDIT3 DDOST DDRGK1 DDX19B DDX50 DENND6B DEPTOR DGCR6 DHRS2 DIAPH1 DIPK2B DNAAF9 DNAJA3 DNAJC2 DNAJC30 DNLZ DOHH DOLK DPH7 DROSHA DSTYK DUSP11 DVL2 DYNC1I2 DYNC1LI2 EBF1 ECE1 ECHDC1 ECI1 EDC3 EHBP1L1 EIF1AX EIF3A EIF3F EIF3G EIF3H EIF6 EMC2 EML3 ENKUR EPHA5 EPN2 ERBIN ERCC5 ERF ERGIC3 ERI3 ERLIN2 ERN1 ERP44 ETV5 ETV6 EVC EVC2 EXD2 EXOC1 EXOC3 EXOC3L1 EXOC4 EXOC5 EXOC6 EXOC6B EXOG EXT2 EZR FAF2 FAHD2A FAM110D FAM114A2 FAM120C FAM13A FAM151B FAM167B FAM174A FAM184A FAM53A FBH1 FBLN1 FBLN2 FBN1 FEN1 FERMT2 FGF18 FGL2 FKBP1A FLNA FLNB FLNC FLOT2 FLT4 FN1 FN3KRP FOXJ3 FOXN2 FOXO1 FOXP4 FOXS1 FSCN1 FTH1 FZD6 GAA GALNT15 GAR1 GASK1B GBP6 GCFC2 GDI1 GGT5 GIGYF2 GIPR GIT1 GJB1 GJC2 GK2 GLE1 GLI3 GLS2 GLYR1 GOLM1 GORAB GPAT4 GPATCH11 GPATCH2 GPATCH3 GPC1 GPI GPIHBP1 GPN1 GPR153 GPRC5A GRK2 GRK3 GSK3A GSPT2 GXYLT1 GXYLT2 GYPC H1-2 H1-5 H2AC20 H3C15 HACD1 HAUS2 HAUS3 HCN2 HDAC7 HINFP HINT2 HK1 HK2 HMGN1 HMGXB3 HMGXB4 HNF1A HNRNPA2B1 HNRNPAB HNRNPLL HNRNPM HNRNPR HNRNPU HS3ST3B1 HS6ST2 HSP90AB1 HSPA9 HTT HYAL2 HYDIN HYKK ICE2 IDI2 IDUA IFFO1 IFI30 IFIH1 IFITM2 IFT22 IFT46 IFT81 IGF2 IKZF5 IL17RA IL2RB IL4R ILDR2 ILRUN INO80C INTS6L IPO13 IQGAP1 IRF2 IRF3 IRF8 IRX5 ISM2 ITGB2 ITPKA ITPKC JADE1 JADE2 JADE3 JDP2 JMJD6 KANK3 KANK4 KAT2B KAT6B KAT7 KAZN KDM1A KDM2A KDM3A KDM4A KDM4B KDM5B KDM6A KDSR KIAA0930 KIAA1328 KIFC2 KLC1 KLC2 KLF1 KLHL13 KLHL28 KLHL36 KLHL42 KMT2A KMT2C KMT2E KMT5A LAMP3 LARGE1 LARP1B LARP4B LCLAT1 LCP1 LCP2 LCTL LGTN LIMK1 LMO2 LONRF3 LPAR2 LPAR4 LRR1 LRRC8A LRRC8D LRRN4 LTAP1 LY86 LY9 MAGI1 MAGI3 MALT1 MAMLD1 MAP4K4 MAP7D1 MAPK3 MAPK4 MAPKAP1 MARF1 MB21D2 MCRIP1 MCRIP2 MCUB MEAF6 MECOM MED1 MED13 MED13L MED15 MED26 MEGF9 METTL21A METTL25B METTL3 MEX3A MEX3B MEX3D MFF MFN1 MICOS10-NBL1 MICU1 MICU2 MIEF1 MINPP1 MIS18A MIS18BP1 MKLN1 MMP11 MMP16 MOBP MOCS1 MORC1 MORF4L2 MPRIP MRM3 MRPL17 MRPL57 MRPL58 MSL2 MSMO1 MTFR1 MTG2 MTRES1 MTRFR MYH3 MYH7 MYRF NAA16 NAA30 NAA38 NAA40 NAA60 NACC2 NAIF1 NALF2 NANP NAPRT NAXD NCALD NCEH1 NCK1 NDUFAF2 NECTIN4 NEFM NELFE NEMF NEMP2 NFU1 NGEF NIFK NIPBL NKAIN1 NKAPD1 NOP14 NOP58 NPAS2 NPHP1 NPHP3 NPTN NR3C2 NRBP1 NRP1 NRP2 NSA2 NSRP1 NTMT2 NTN1 NTN4 NTNG2 NUCB2 NUDT16L1 NUGGC NUMA1 NXPE3 OBI1 OCEL1 ORAI3 OSR1 P3H1 P3H2 P3H3 PAIP2B PAK5 PALD1 PAPOLB PARK7 PBRM1 PCBD2 PCBP3 PCDH1 PCDH19 PCIF1 PCK2 PCM1 PCNT PCNX1 PCSK5 PCSK7 PDE5A PDGFA PDGFC PDP1 PDS5B PEF1 PELI3 PEX2 PGBD3 PGM1 PGR PHAX PHB2 PHLPP2 PI4KB PID1 PIEZO1 PIEZO2 PIK3R6 PIKFYVE PIP4K2A PIP4K2B PKN2 PKP4 PLA2G15 PLAC8 PLCD4 PLEKHA2 PLEKHO2 PLPP1 PLPP2 PLPP3 PLS3 PLXNA1 PLXNA2 PM20D2 PMEPA1 PMF1 PNISR PNPLA2 POFUT2 POLR2F POMK POR PPFIBP1 PPIP5K1 PPIP5K2 PPP1R9B PPP2CA PPP4R3A PPP6R2 PRADC1 PRDX6 PREX2 PRMT1 PRMT9 PRPF40A PRPS1L1 PRR14L PRRC2B PRX PSEN2 PSIP1 PSME3IP1 PTDSS2 PTGER4 PTPA PTTG2 PUM3 PURB PWWP2B PWWP3B PXYLP1 PYM1 QNG1 QSOX1 RAB1A RAB2A RAB5IF RAB9A RAD9A RALGAPA1 RALGAPA2 RAPGEF5 RARRES2 RBFOX2 RBM10 RBM33 RBMXL1 RBPMS RCC1L REV1 RFC1 RFLNA RFLNB RGL4 RGS19 RHOG RIPOR3 RIPPLY3 RNF113B RNF144A RNF175 RNF19A RNF19B RNF217 RNF220 ROMO1 RPEL1 RPF2 RPL10 RPL13 RPL26 RPN1 RPRD1A RPRD1B RPS10-NUDT3 RPS19BP1 RRAGB RRAS RREB1 RSAD1 RSPH1 RSPO1 RTCA RTN1 RTN4 RUBCN RWDD2A S1PR3 SAMD4A SARAF SARNP SASH3 SAXO2 SC5D SCAF4 SCAF8 SCAI SCAPER SDC2 SDC3 SDC4 SDCBP SDHAF3 SEC11C SEC14L3 SEC22B SEC31A SEC62 SEH1L SELE SELENOM SELENON SELENOO SEMA3C SEMA3D SEMA3E SEMA3F SEPTIN14 SEPTIN9 SERINC3 SETD1A SETX SF3B6 SFSWAP SH3GL1 SH3PXD2A SH3RF1 SH3RF3 SHC1 SHKBP1 SHROOM2 SIK2 SIKE1 SIX5 SLA SLC11A2 SLC15A4 SLC17A5 SLC22A23 SLC27A4 SLC28A1 SLC2A1 SLC46A1 SLC60A2 SLC68A1 SLC6A4 SLC8A1 SLC8B1 SLX4 SMAP2 SMARCA2 SMARCA4 SMC1A SMC3 SMG8 SNAP47 SNRNP200 SNRNP35 SNTB1 SNU13 SNW1 SNX33 SORT1 SOWAHA SOWAHC SPC25 SPDL1 SPECC1L SPICE1 SPON1 SPPL2C SREBF2 SREK1 SRPRA SRSF1 SRSF4 SRXN1 SSTR2 ST20-MTHFS ST3GAL3 ST3GAL5 ST6GALNAC3 ST8SIA5 STAG3 STAU1 STING1 STK26 STX16 STX7 STX8 SUGP2 SUPT20H SUSD6 SWAP70 SYBU SYNC SYNE1 SYNGAP1 SYNM SYNRG SYP TAB2 TADA3 TAF1B TAGLN TALDO1 TANGO6 TAS1R1 TBC1D31 TBCA TCF3 TCF4 TDP2 TENT4A TET1 TGFB1I1 TGFBI TGS1 THAP12 THAP6 THAP8 THBS2 THYN1 TICAM1 TIMM23 TIMM9 TJAP1 TLCD4-RWDD3 TLN1 TMC6 TMEM131 TMEM204 TMEM222 TMEM229B TMEM60 TMEM87B TMSB10 TMX2 TMX4 TNFRSF21 TNFSF10 TNKS TNS1 TOMM5 TOMM70 TOMT TPRN TRA2B TRANK1 TRAPPC9 TRIM27 TRIM44 TRMT10A TRMT11 TRNAU1AP TSHZ2 TSLIG2 TSPAN18 TSPO2 TSTD2 TTLL13 UBAC1 UBAC2 UBALD1 UBALD2 UBB UBN1 UBQLN4 UBR7 UBXN10 UBXN2A UBXN4 UGGT1 UNC93B1 UPF1 UPK3B UQCC1 UQCRHL USF3 USP22 USP6 USP9Y VCAN VEGFA VEGFD VMA12 VMP1 VPS35L VPS45 VSTM4 WAPL WASHC5 WDFY3 WDR5B WDR62 WFDC1 WHAMM WIPF1 WLS WRNIP1 XKR8 XPA XPO1 XPOT YAP1 YBX3 ZBTB48 ZBTB49 ZC3H11B ZC3H8 ZCCHC24 ZEB1 ZFR2 ZIK1 ZKSCAN7 ZMYM2 ZMYM3 ZMYM4 ZNF276 ZNF385D ZNF606 ZNF622 ZNF777 ZNF839 ZPR1 ZYG11A

Column: Table_6.XLSX-Up_F-AF_vs_L-AF-Unnamed_7
Caption: (1,069/1,504) were lower in the fat line compared with the lean line (Table 3, **Supplementary Data 5**)  Click here for additional data file
Genes (291): ABCG2 ABHD3 ACSL1 ADAMTS15 ADAMTS2 ADAMTS9 ADAMTSL2 ADGRF5 ADGRG1 ADGRL3 ADM2 AKAP11 AKAP12 AKT3 ALG6 ALS2CL ANGPT2 ANK3 ANKS1A ANKS1B ANO5 ANO6 ANXA5 APLNR ARAP3 ARHGAP12 ARHGAP26 ARHGAP36 ARHGEF6 ATF2 ATG101 ATP8A1 ATP8B3 B3GALNT1 B3GNT9 BABAM2 BCL2L11 BLM BMP6 BRF1 BROX C14orf132 CA10 CACNB2 CACNB4 CD36 CD80 CDC42BPA CDH13 CDV3 CENPU CEP57L1 CFAP70 CFAP73 CHADL CHRDL2 CHRNB1 CHSY3 CLSTN2 CMC2 CMIP CMTM8 CNTFR CNTN3 COL28A1 COL4A1 COL4A2 COQ8A CORO7 CRMP1 CRTAC1 CRYBA1 DACH1 DACH2 DDAH1 DHCR24 DHX34 DLL4 DMGDH DNASE1L3 DOCK4 DOK2 DOT1L DUSP1 DYSF ELMO1 EML4 EPB41 EPB41L1 EXTL3 FAF1 FAM149B1 FARP1 FASN FERMT2 FGFRL1 FN1 FOLH1 GAN GAS6 GBA2 GPAM GPAT3 GPC4 GPR132 GRIK1 GRIK3 GSDMA GUCY1A2 HACD1 HACD2 HECTD4 HECW2 HEG1 HOXB2 HPSE2 HSF2BP HSPA12A IFFO2 IGFBP2 IL17C ILDR2 INF2 INHBB ITGAV ITIH5 KCNB2 KCNJ2 KCNT2 KCTD21 KDR KIAA0930 KIAA1549 KIF25 LANCL2 LHX6 LMCD1 LMX1A LOX LOXL2 LOXL3 LRRC75B LRRC8A LRRC9 LYPD1 MACF1 MAGI1 MATN1 MCM3AP MECR MEF2C MFN1 MGAM MGST3 MICA MINDY4 MMD2 MMP24 MMRN2 MNX1 MSRB3 MXRA7 MYO1C MYO1D MYO5A MYPN NAV1 NCAPH2 NCF2 NCF4 NECAB3 NFASC NFATC1 NID1 NIPA1 NOTCH1 NPR3 NR4A3 NR5A2 NRARP NTNG2 NUAK2 OGFR PALD1 PALM2AKAP2 PANX2 PCDHA11 PCDHA12 PCSK2 PDE6B PDE8B PDE9A PHEX PHYHD1 PIK3CB PLEKHA7 PLEKHD1 PLEKHN1 PLXNA2 PLXNB2 PLXND1 PNISR PON2 POR PPFIBP1 PPP1R9A PRIMA1 PROCA1 PSD3 PTCHD3 PTPN12 PTPRB QKI QSER1 QSOX1 RAB23 RAB3IL1 RANBP3L RAPGEF5 RASD2 REEP2 REM1 RET RFFL RFTN1 RNF152 RPF2 RRP7A RTN1 SCD SCG5 SDC3 SDCCAG8 SEC31B SEMA3G SEMA6D SERINC3 SFXN5 SGTB SHANK3 SHROOM4 SIGLEC1 SLC1A6 SLC23A2 SLC4A11 SLC8A3 SLCO3A1 SLIT2 SMAD7 SMOC1 SNAI1 SNTA1 SRGAP3 STAB1 STARD13 STK39 STON2 STOX2 STXBP4 SULF1 SULF2 TACC2 TANC2 TASL TCF15 TEKT2 TEX2 THSD7B TMEM170B TMEM255B TMEM72 TNC TRPC6 TSPO UAP1L1 UBASH3B UCHL1 UCK2 UGCG ULK2 USP45 VAT1 VAV3 VPS13A VWA1 VWF WNT8B XKRX ZBTB18 ZNF451 ZP1

Column: Table_6.XLSX-Up_F-AF_vs_L-AF-Unnamed_13
Caption: (1,069/1,504) were lower in the fat line compared with the lean line (Table 3, **Supplementary Data 5**)  Click here for additional data file
Genes (47): ADGRG1 ADGRL3 AIF1L ANXA5 ARAP3 B3GALNT1 B3GNT4 BABAM2 BROX CD69 CDH13 CFAP70 CFAP73 CMTM8 CNTN3 DACH1 DIPK2B FERMT2 FN1 GSDMA HACD1 HACD2 ILDR2 KIAA0930 LRRC8A MATN1 MFN1 MSRB2 NECAB3 NTNG2 PALD1 PLXNA2 PNISR PON1 POR PPFIBP1 QSOX1 RPF2 RTN1 SDC3 SEC31B SERINC3 SLC23A2 SLC8A3 TEKT2 TMEM255B ZBTB18

Column: Table_6.XLSX-Down_F-AF_vs_L-AF-Unnamed_7
Caption: (1,069/1,504) were lower in the fat line compared with the lean line (Table 3, **Supplementary Data 5**)  Click here for additional data file
Genes (705): ABCA12 ABCC3 ABI3BP ABLIM2 ABTB2 ACOT11 ACTN2 ADAM28 ADAMTSL1 ADAMTSL3 ADCY2 ADD2 ADD3 ADGB ADGRB1 ADGRD1 ADH6 ADISSP ADRA2A AGBL2 AGTPBP1 AGTR1 AK4 AK9 ALDH18A1 ALDH1A1 ALPK1 ALPK3 ANK1 ANKRD6 ANXA8 AP1S3 APBA3 APMAP APOA5 AR AREG ARF4 ARFGEF3 ARHGAP10 ARHGEF10 ARHGEF3 ARHGEF4 ARHGEF5 ARID5B ART4 ASB2 ASCL1 ASNS ATP10B ATP13A4 ATP2C2 ATP8B1 ATRNL1 AUTS2 B3GALT5 B3GNT7 B4GALNT3 BAIAP2L1 BBS12 BCAS1 BCHE BDKRB2 BICC1 BMP2 BMP7 BNC1 BNC2 BRCA1 BRWD3 BSPRY C1QL4 C1QTNF12 C1S C4A C6 CACNB2 CAP2 CAPN5 CAPN8 CASQ2 CASZ1 CC2D2A CCDC13 CCDC141 CCDC149 CCDC17 CCDC170 CCDC34 CCDC39 CCDC40 CCNJL CCNO CDC42SE2 CDCP1 CDH13 CDHR1 CDHR3 CDHR4 CDK5RAP1 CDON CDS1 CELF5 CENPU CEP128 CEP162 CERKL CFAP100 CFAP206 CFAP43 CFAP44 CFAP45 CFAP57 CFAP58 CFAP65 CFAP69 CFAP74 CFAP91 CFAP99 CFC1 CGNL1 CHL1 CHMP4C CHRM2 CHRNA6 CILP CIMIP5 CLCN1 CLCN4 CLGN CLIC6 CLMN CLRN3 CNBP CNGA4 CNGB1 CNTN4 CNTNAP2 COL14A1 COL17A1 COL26A1 COL4A5 COL6A6 COMP COQ2 COQ7 CRACDL CRB2 CREB3L1 CRISP2 CRYBA1 CSGALNACT1 CSMD3 CST3 CTDP1 CTNND2 CTXN1 CWH43 CXADR CYB561 CYB5R2 CYP11A1 CYP2D6 CYP3A5 CYP4A22 CYP4V2 DAGLA DAW1 DCBLD2 DCLRE1C DCP1B DDHD1 DEUP1 DIO2 DISP1 DIXDC1 DKK3 DLG2 DLG3 DMD DMTN DNAAF11 DNAH1 DNAH10 DNAH12 DNAH5 DNAH9 DNAI1 DNAJB6 DOCK2 DPP4 DPT DPYSL3 DRAM1 DRC10 DRC11 DRC12 DRC7 DRP2 DSCAM DSG2 DSP DTNA DZANK1 EDN2 EEF1A2 EFHC1 EFHC2 EHF EIF2AK3 ELFN1 EME2 EMX2 ENPP6 EPB41L4B EPB41L5 EPHA10 EPHB3 ERBB3 ERC1 ERICH3 ERICH6 ERN1 ESR1 ESRP2 ESRRB ETFBKMT ETS2 ETV4 EVPL EVX2 EXOC3L4 EXPH5 EZR FAM107A FAM110B FAM221A FAM3B FAM81B FANCA FAP FAT3 FBN1 FBXL2 FBXO25 FBXO48 FER1L6 FGD4 FHDC1 FHL2 FLNA FMNL2 FNDC1 FOXJ1 FOXP1 FOXP2 FRAS1 FREM3 FRK FRMD1 FRMD3 FSCN2 FSD2 FSIP1 FZD3 GALNT13 GALNT3 GALNT9 GATA3 GCG GCOM1 GDF5 GDPD2 GFM1 GLI1 GLIS1 GLT1D1 GNAO1 GOLPH3L GPATCH2 GPR146 GPR158 GPR20 GPRIN2 GPX8 GRAMD1B GRAP2 GRB7 GRHL2 GRIN3B GRM7 GSTA2 GTF2F2 HBM HELLS HMCN1 HMGCS2 HOMER2 HPGD HPS5 HSF5 HTR6 HYDIN IFT54 IFT81 IGF2BP2 IGLL1 IGSF10 IGSF5 IL13RA1 IL1R1 ILDR1 IMPG2 ING2 INTU IP6K2 IQCH IQUB IRX2 ITGA11 ITGB4 ITPKA JCHAIN JHY KBTBD3 KCNF1 KCNG2 KCNH1 KCNIP4 KCNJ16 KCNJ4 KCNK1 KCNK5 KCTD7 KCTD8 KDELR3 KDF1 KIAA1217 KIAA1671 KIF26B KIF27 KIF6 KIF9 KIZ KLF5 KMO KRT5 KRT7 KRT8 LACC1 LAMA2 LAMB3 LAMP3 LCA5 LDLRAD1 LIM2 LIPG LPAR2 LPAR3 LPCAT1 LPIN1 LRGUK LRP4 LRRC56 LRRIQ1 LRRN4 LSP1 LYPD6 MAB21L2 MACC1 MAP1B MAP3K13 MAP3K21 MAP3K8 MAP7 MAPK11 MAPK15 MAPKAPK5 MARCO MAST4 MCOLN3 METTL4 MFAP5 MLF1 MLIP MLPH MMEL1 MMP17 MMP23B MN1 MOG MOK MORN3 MSI1 MSLN MSTN MTARC1 MTCL3 MTMR7 MUC13 MUC2 MYBPC1 MYH11 MYH7 MYL3 MYLK MYO5C MYO7A MYOCD NAA38 NAALADL2 NARF NAT10 NAV2 NBEA NCKAP5 NEGR1 NEK11 NELFCD NEO1 NEXMIF NHS NHSL1 NKX2-1 NMUR1 NOX3 NOXA1 NPHP4 NPTX2 NPTXR NRG3 NRIP3 NRXN1 NT5C3A NT5E NTRK2 NTRK3 NUGGC NYAP2 OBSCN ODAD2 OGN OSBPL10 OSBPL5 OSGEPL1 OTUD7A PAK5 PAK6 PAPSS2 PASK PATJ PAWR PAX2 PCDH11X PCSK4 PCYT1B PDE1A PDE4D PDGFRA PDLIM3 PDZD7 PEBP4 PENK PEX1 PFKFB3 PFKM PGBD5 PGM5 PHTF1 PHYHIP PHYHIPL PIEZO2 PIGR PIM1 PKP2 PLAG1 PLAGL1 PLBD2 PLD5 PLEK2 PLEKHA2 PLEKHA6 PLEKHG5 PLEKHH2 PLSCR5 PNPLA8 PODN POSTN POU3F3 PP2D1 PPIL6 PPP4R2 PRDM8 PRKAA2 PRMT8 PROM1 PRUNE2 PSD PSTK PTGFRN PTK2B PTN PTPRF PTPRK PTPRQ PXDNL RAB11FIP4 RAB25 RAB31 RAB36 RAP1GAP2 RASEF RASSF6 RASSF9 RBBP7 RBP5 RETREG1 RFLNA RGS9 RHOBTB3 RHPN1 RHPN2 RIBC2 RNF128 RNF145 RNF180 ROR1 RP1 RSPH14 RUNX2 RYR2 SACK1F SACK1G SACK1H SALL1 SAMD11 SAMD14 SARM1 SATB1 SATB2 SAXO2 SCEL SCN3B SELE SEMA3E SEMA4B SEMA4G SERPIND1 SERTAD4 SETMAR SFMBT2 SFRP1 SFT2D2 SFTPA2 SGO1 SH3PXD2B SH3RF1 SHANK2 SHH SHOX2 SHROOM3 SHTN1 SIDT1 SIRPA SIX4 SKIC8 SLC12A8 SLC19A3 SLC23A1 SLC26A9 SLC2A11 SLC2A12 SLC39A10 SLC45A3 SLC4A1 SLC4A10 SLC51A SLC68A1 SLC6A15 SLC6A4 SLITRK4 SLN SNPH SOX5 SOX6 SPAG1 SPAG17 SPATA18 SPDEF SPECC1 SPEF2 SPEG SPINT1 SPTBN1 SPTBN2 SPTBN5 SPTLC3 SRCIN1 SRL SRRM4 SSBP2 SSTR1 STARD13 STEAP3 STK32C STOML3 STOX2 STX19 SVOPL SYNPO2 SYT16 SYT7 SYT8 SYTL1 SYTL5 TAAR1 TACR3 TBC1D8 TBC1D9 TBX4 TCAP TCERG1L TDRD1 TEC TEKT4 TERT TEX30 TFAP2E TFCP2L1 TFF2 THBS2 THSD4 TJP3 TMEM108 TMEM132C TMEM140 TMEM14C TMEM151B TMEM167A TMEM184A TMEM229B TMEM243 TMEM38B TMEM67 TMEM98 TMOD1 TNFRSF11B TNFRSF13B TNIP3 TNNT1 TNNT3 TNXB TOGARAM2 TOM1L1 TOPAZ1 TOX TPM4 TPST1 TPTE2 TRABD2B TRAK1 TRDN TRHDE TRIM24 TRIM3 TRIM54 TRIM59 TRPC4 TRPM3 TRPM6 TSNAX TSPAN15 TTC21B TTC39A TTC6 TUBGCP3 TUFT1 UBLCP1 UGT1A1 UGT8 UNC13B UNC5C UNC79 UPK1B USP3 VCAN VGLL2 VIPR1 VIT VNN1 VWA3A VWC2L WASF3 WDFY3 WHRN WNT7B XRRA1 XYLB ZBTB40 ZC2HC1C ZDHHC1 ZFP92 ZFPM1 ZFYVE1 ZNF750
